Gene lists read by software from the paper's tables and supplementary files (Rummagene). Names were converted to human gene symbols, whatever the organism studied; row order is not kept.

Genes (11): CXCL1, CXCL2, CXCR2, CXCR4, IL10, S100A8, S100A9, SAA1, SAA2, SGK1, STAT3
Column: 12967_2023_3977_MOESM1_ESM.xlsx-panel-Additional_file_Table
Caption: MA, USA. In a final reaction volume of 20 μl, the following were added: **1**  Additional file 1. Supplementary Figure 1–9

Paper: PMC9926712
